Paper: PMC8388739
Source: Rummagene, which extracts columns of genes from supplementary tables. Genes are given as human symbols even where the study used another organism, and not in the table's order.

Column: animals-11-02424.nxml--Gene
Caption: harbor good candidate genes for fatty acid synthesis and fat regulation are shown in **Table 4**  1Mb chromosome windows having candidate gene associated with fatty acid traitsFABP2BBS4PFKFB2, IL10, RAB7B, PM20D1THRAFASNACAA2SCDTHRSPFADS2, FADS3MOB2, INS, OSBPL5
Genes (7): BBS4, THRSP, THRA, SCD, FABP2, ACAA2, FASN
